Paper: PMC11704228
Gene lists read by software from the paper's tables and supplementary files (Rummagene). Names were converted to human gene symbols, whatever the organism studied; row order is not kept.

Column: 41598_2024_83396_MOESM4_ESM.xlsx-Cell_cycle_genes-Supplementary_Table_3_GSEA_gene_list_of_cell_cycle-_and_EMT-related_genes
Genes (250): RAD52, CDC25B, AURKA, CDK13, GFI1B, TIMELESS, NPM2, MYC, CHEK2, ORC1, STAG2, NCAPH, PRUNE2, YWHAB, RBL1, SMC1A, MAD2L2, CDKN2C, PBRM1, CCND1, TGFB3, MAD2L1, XRCC2, ZWINT, CENPF, GADD45B, ANAPC2, SMC3, KIF25, MPHOSPH9, KRT7, CUL3, ZBTB17, CUL1, CDK2, GML, TGFA, CDC16, RBL2, NUSAP1, CDCA5, MCM4, PRMT5, ACVR1, ZNRD2, ABL1, EPGN, RAD50, RB1, CDC25A, PIN1, STAG3, TFDP2, ZW10, POLA1, YWHAQ, MCM2, RAD51B, RAD21, PCNA, SMC1B, SPDYA, PLK1, CENPE, CDC7, GFI1, ATR, CDK6, PRKDC, PIM2, SPO11, MCM5, CCNA1, ORC4, DCTN2, PML, BUB3, RAD51, NEK2, UBE2C, YWHAE, TAF1L, HSPA2, CUL2, PKMYT1, SFN, INHBA, USH1C, TTN, YWHAZ, ORC5, FZR1, CDK10, BUB1, YWHAG, RAD54L, CD28, RAN, SMAD4, TOP3A, TRIAP1, KIF2C, KNTC1, TPX2, NBN, PDS5B, CHFR, KPNA2, POLE, BOLL, FOXN3, CDKN1B, ANAPC4, PTTG2, MSH5, EREG, YWHAH, E2F3, RCC1, KIF22, MCM3, ANAPC7, APBB1, KATNA1, CDC14A, APBB2, TTK, PPP6C, KIF11, TP53, NUMA1, CDC14B, CDKN3, GSK3B, PCBP4, CDK2AP1, ANAPC11, CETN1, CDC6, EP300, E2F5, ANAPC1, GADD45G, PPP5C, PTPRC, TGFB1, CCNE2, ANLN, CDC20, ESPL1, CDKN2D, GSPT1, CDKN2A, BUB1B, RAD51D, HDAC1, CLIP1, DLGAP5, TAF1, CDC26, RAD54B, TGFB2, TIPIN, SMAD3, ANAPC10, CHMP1A, LATS1, RBX1, CDK1, MYO16, SYCP1, MAP3K11, CCNB2, CDC45, MSH4, DDX11, RINT1, CCNH, PTTG1, CUL4A, ANAPC13, TFDP1, TARDBP, MAD1L1, STAG1, CDC27, E2F4, TPD52L1, FOXO4, ORC2, NEK6, GADD45A, CDKN2B, PAM, MPHOSPH6, CDC25C, MCM6, CCND2, BCAT1, KIF15, MRE11, SKP1, ACVR1B, FASTKD4, DBF4, CUL5, DMC1, RAD1, KHDRBS1, P3H4, ANAPC5, NDC80, EGF, CREBBP, E2F1, ORC6, CDK7, CDC23, CHEK1, SKP2, CDKN1A, BIRC5, SMC4, CCND3, CDK4, LATS2, BRSK1, RAD17, CDKN1C, MDM2, WEE1, DCTN3, SMAD2, NOLC1, CCNA2, LIG3, HDAC2, CCNE1, E2F2, CCNB3, AKAP8, MCM7, CIT, CCNB1, ATM, POLD1, REC8, WEE2, ORC3, SUGT1

Column: 41598_2024_83396_MOESM4_ESM.xlsx-EMT_genes-Supplementary_Table_3B_GSEA_gene_list_of_EMT-related_genes
Genes (200): COL1A2, P3H1, CD59, PFN2, ITGB5, FN1, COL11A1, GPC1, TGFBR3, COPA, PCOLCE2, FAP, SPOCK1, FBLN1, COLGALT1, COL12A1, FAS, CD44, MMP2, FZD8, MGP, SGCD, GEM, CAP2, GADD45A, PDLIM4, PMP22, MATN3, DPYSL3, COL8A2, CADM1, LAMA1, IGFBP3, IL32, CDH6, COL5A3, COMP, GADD45B, TFPI2, COL6A2, COL1A1, FBN2, CXCL1, CALU, FBN1, PMEPA1, ITGB1, COL6A3, ECM2, DCN, MFAP5, PLOD1, BASP1, FOXC2, RHOB, COL4A1, NID2, TAGLN, DKK1, ITGA5, NNMT, IGFBP2, MCM7, THBS2, CDH2, ITGB3, TNFRSF11B, CXCL12, SERPINE1, AREG, BDNF, SPP1, FBLN2, NOTCH2, LUM, VCAM1, ADAM12, SLIT2, VEGFA, BGN, CRLF1, BMP1, FGF2, SGCB, TNC, TGFB1, MMP14, IL6, TPM1, FLNA, HTRA1, MMP1, SFRP1, TPM2, PTHLH, PRRX1, APLP1, CXCL6, QSOX1, GAS1, OXTR, SLIT3, FERMT2, SDC4, PCOLCE, SFRP4, THY1, ITGA2, NTM, ITGAV, LOXL1, MAGEE1, MMP3, PLOD2, SLC6A8, PRSS2, SNTB1, LOX, WNT5A, GREM1, PTX3, SDC1, LAMA2, FBLN5, TNFAIP3, GJA1, LRP1, TGM2, MYLK, SPARC, PDGFRB, SERPINH1, ENO2, IGFBP4, PVR, SAT1, CXCL8, CCN1, MXRA5, FUCA1, ACTA2, LGALS1, EFEMP2, CAPG, VIM, SGCG, ANPEP, TGFBI, LRRC15, LOXL2, DAB2, COL16A1, NT5E, TIMP1, FSTL3, COL5A2, EDIL3, MYL9, COL3A1, ELN, VCAN, CDH11, PPIB, LAMC1, INHBA, JUN, TPM4, LAMC2, COL5A1, WIPF1, MATN2, GLIPR1, ID2, FMOD, DST, MEST, COL4A2, PLOD3, SERPINE2, THBS1, CTHRC1, ABI3BP, FSTL1, RGS4, EMP3, MSX1, LAMA3, SCG2, GPX7, ECM1, VEGFC, CALD1, TIMP3, PLAUR, IL15, COL7A1, POSTN, TNFRSF12A, SNAI2, CCN2

Column: 41598_2024_83396_MOESM5_ESM.xlsx-Venn_4B-Unnamed_1
Genes (382): FERMT2, SPP1, TGFBR3, HDAC2, EP300, FZR1, YWHAZ, CUL2, PPIB, PIN1, KNTC1, TPD52L1, STAG1, FSTL1, CCNE1, KHDRBS1, ENO2, CDC6, PLOD2, SYCP1, LAMC1, MSH5, JUN, COL1A1, COL7A1, PPP5C, PFN2, SMC4, TIMP1, COL5A2, DST, SNAI2, FGF2, TTN, CUL1, SERPINE2, SMAD2, DCTN3, KIF22, ANAPC5, RAD51B, KATNA1, E2F4, DMC1, MDM2, ACVR1B, XRCC2, GLIPR1, PVR, CXCL1, SMAD3, RCC1, MAD2L2, DKK1, PRKDC, MYO16, MPHOSPH9, TGFA, MCM6, SKP2, NT5E, POLE, TNFRSF11B, FASTKD4, RAD1, SPOCK1, CDK7, RBX1, PDS5B, FN1, MAP3K11, SFRP1, CREBBP, PLOD3, RB1, PDGFRB, SGCG, GSK3B, FBN1, ANAPC4, MEST, ANLN, IL15, MCM5, PRMT5, NOTCH2, CALU, PPP6C, CLIP1, FUCA1, CDC23, GSPT1, SAT1, EFEMP2, ITGAV, PTX3, CDC25C, COL4A1, CCN2, MMP2, ORC6, YWHAE, FOXO4, MYLK, CCNH, STAG3, TGFBI, BASP1, KIF2C, RINT1, ANAPC7, RAD54L, SLIT2, ECM2, ITGB3, KIF15, THBS1, EREG, CDK10, NBN, CCNA2, TOP3A, TPM1, PLK1, SMC1B, LRP1, TNC, CCNB2, ANAPC2, CHFR, CXCL6, RAN, CUL3, TTK, LAMA1, PMEPA1, SMAD4, PAM, SFN, ABL1, PCOLCE2, AKAP8, CDC25A, CENPE, IL6, E2F1, APBB2, COLGALT1, BMP1, MYC, ORC2, CALD1, PBRM1, CDK4, ITGA2, TIMP3, BDNF, MPHOSPH6, TRIAP1, YWHAH, CDK2AP1, CDC26, BUB1, TGFB2, ANAPC13, FOXC2, MCM2, FAP, CDKN2C, NUSAP1, POLA1, LOXL2, ANAPC1, ID2, ITGA5, CDC45, PLOD1, ORC4, EDIL3, KRT7, ORC5, QSOX1, BCAT1, CDCA5, CDKN2A, DAB2, CXCL8, TPM4, DPYSL3, MCM7, SERPINH1, MCM3, SDC4, PCBP4, LATS1, AREG, RAD54B, BUB3, LOXL1, STAG2, P3H4, LIG3, ZW10, GFI1, YWHAB, BUB1B, ORC1, MYL9, COL12A1, ANAPC10, LOX, SMC1A, CDC16, APBB1, PCOLCE, HDAC1, CHEK1, DLGAP5, FOXN3, ABI3BP, CENPF, CDKN2D, RHOB, CDH2, CCND3, CRLF1, TGM2, YWHAQ, LATS2, BIRC5, SGCB, COL4A2, CDKN3, COL5A1, TFPI2, VIM, COL8A2, COPA, YWHAG, CDC25B, PLAUR, CDC27, FBLN1, SKP1, LAMC2, KPNA2, CDKN1A, THBS2, NCAPH, NEK6, CUL5, WIPF1, TGFB1, SERPINE1, KIF25, CDH6, NDC80, MAGEE1, CDKN1C, IGFBP4, CDC14B, ACVR1, TIPIN, RAD50, RAD51, NEK2, PTHLH, GADD45B, FLNA, TNFAIP3, FZD8, MSH4, CCNE2, ZBTB17, CDKN1B, CCND1, SUGT1, UBE2C, CDC7, CIT, RBL2, HSPA2, AURKA, FSTL3, MCM4, ITGB5, FAS, RAD17, CDK1, EGF, PCNA, NNMT, MAD1L1, MMP14, INHBA, LAMA2, ATR, GFI1B, CDC20, TFDP2, VEGFC, TAF1, COL11A1, ACTA2, PRUNE2, GPC1, DDX11, TFDP1, ORC3, LAMA3, VCAN, RAD21, CAPG, PML, PMP22, MATN2, CDK13, ADAM12, CUL4A, ATM, TNFRSF12A, COL16A1, CDK6, RAD52, P3H1, GAS1, GADD45A, FBLN2, SPARC, NID2, BRSK1, PTPRC, SMC3, ANAPC11, CHEK2, MAD2L1, CHMP1A, COL6A2, NOLC1, ZWINT, ITGB1, DBF4, MRE11, GADD45G, DCTN2, HTRA1, CD59, TPM2, POLD1, CTHRC1, IGFBP3, CDKN2B, GJA1, E2F5, VEGFA, ZNRD2, TARDBP, CCN1, CDK2, CD44, TGFB3, EMP3, E2F3, KIF11, LGALS1, RAD51D, E2F2, PKMYT1, TP53, CAP2, GEM, PTTG1, CCNB1, PDLIM4, CDC14A, SDC1, TPX2, ESPL1, NUMA1, WEE1, RBL1, TIMELESS

Column: 41598_2024_83396_MOESM6_ESM.xlsx-Suppl_Table_5B-Supplementary_Table_5B_Differential_gene_expression_analysis_of_5-3_SMYD3_KO_compared_to_parental_HN-6_cells_for_EMT-related_genes
Genes (73): ITGB5, IL15, ITGA2, PDGFRB, SERPINE1, CALD1, PFN2, CDH2, LAMC2, DAB2, CD59, LGALS1, PMEPA1, FGF2, ID2, ITGA5, NOTCH2, CAP2, TNFAIP3, MMP2, DKK1, NT5E, COL16A1, PLAUR, LOXL2, TNFRSF12A, SAT1, ITGB1, CXCL8, COL7A1, PPIB, TNC, BASP1, WIPF1, IL6, CD44, DST, GEM, ITGB3, COL4A1, PMP22, GADD45A, COL5A2, MATN2, COL1A1, COL4A2, ADAM12, COL12A1, BMP1, MEST, FBLN1, TGFBR3, CCN1, LAMA3, SLIT2, PLOD2, PTHLH, LAMA1, JUN, EMP3, FN1, PLOD3, COL11A1, FLNA, LAMC1, FSTL1, GPC1, MYLK, PCOLCE2, TGM2, AREG, SDC4, LAMA2
